Gene lists read by software from the paper's tables and supplementary files (Rummagene). Names were converted to human gene symbols, whatever the organism studied; row order is not kept.

Genes (227): MRPL22, BOLA3, PSMC2, SOD1, PDCD6, DAD1, SIRT2, ZNF207, RNF7, IQGAP1, GTF2H5, HNRNPD, ZYG11B, VDAC3, SRA1, ZBTB33, COX5B, NXF1, RAB9A, HMBS, USP49, DYNLL1, SPCS2, ESYT2, RPS6KB1, POLR3GL, LMO4, LSM1, BAG5, CREB1, HACL1, IAH1, YTHDC1, ALS2, MTFMT, MLLT6, SELENOS, EMC6, SPTLC1, DPM1, TTC23, PSMD12, PXN, ADIPOR2, DTWD2, COMMD3, CRLS1, POLR2H, FAM120A, UBC, PLAAT3, MRPS15, SMUG1, COX6C, JTB, TMEM126A, NAXE, TRIR, ZDHHC3, CCT7, BCDIN3D, UQCRB, UBE3A, TALDO1, CRYAB, PARK7, SRP19, NDUFA8, MOCS1, SCAMP1, MPV17, PRDX1, DKC1, NDUFS5, UBE2E2, TMEM126B, COMMD7, TRAPPC4, NKIRAS1, NGRN, MRPS11, TXLNA, SUZ12, FHIP2B, INPP5A, COPS4, HERPUD1, AP2S1, COX17, TATDN1, SLC25A20, NDST1, JAG2, EXOSC1, RALA, SULT1A1, ARL16, PPP2CA, EIF2AK1, FOXN3, MRPS10, PSMA5, NFIC, TMEM17, PGM5, PPP6C, MANSC1, EXT2, MRPL24, GRIPAP1, YTHDF1, H3-3A, MDH2, LARP6, PSMB3, EXO5, NAA20, NDUFA7, MRPS12, NDUFS3, HAGH, IMP3, AKIRIN2, CPSF2, ANXA6, TRIM13, ACTG1, ARMC1, NDN, ZNF549, MGST3, NPTN, ATG12, ANXA2, PURB, ATRAID, NCK2, ATP1A1, DENR, HIGD2A, COBLL1, ARL5A, ARHGEF6, L3HYPDH, CYCS, ANKMY2, PGRMC2, ATP5PF, NCALD, WRNIP1, HOXA5, YIPF1, DUSP22, PLXND1, GLRX5, SHROOM4, IDH3B, MRPS28, GPER1, LYPLAL1, HYPK, GID8, DHRS7B, MRPL16, RAX2, VEZF1, CSNK1G2, TGFBR3, YWHAH, UBAC1, COQ10B, LSM12, HNRNPU, ARHGAP21, COLGALT1, NSUN2, CNN3, TMEM50B, ACOT4, MACF1, SKIC8, TIMM21, DPH5, ARLN, DNASE2, H2BC12, PIGF, CXXC5, HMCES, CCNQ, PPM1F, AK2, PRR14, MRPL20, APEX2, PCMT1, DDRGK1, NEDD8, PTBP1, ZMYND11, THOC7, PCYOX1, FLOT2, ODF2L, VPS41, ZNF394, CCDC85A, ADD1, UBL5, TMEM181, BLVRA, UQCRFS1, DAP, PDS5A, SLC25A4, NDUFA9, SEMA3E, RO60, FAF2, UPF2, TIMM23, FEZ2, ALG9, CRYZL1, TTC4, BAG4, THRSP
Column: Table_1.xlsx-SupplTable_4-Unnamed_2
Caption: change in IS markers from baseline to week 6 of CR is presented in **Supplementary Table 1**  Click here for additional data file

Paper: PMC6371001
